Paper: PMC5699328
Gene lists read by software from the paper's tables and supplementary files (Rummagene). Names were converted to human gene symbols, whatever the organism studied; row order is not kept.

Column: fphys-08-00915.nxml--Community
Caption: In Table **2**  Enriched modules found in transcriptional networks for breast cancer molecular subtypesLUZP4NFICCOL5A2CD2TYROBPPLIN1KRT14ZFP36IFIT1IGKCCNR2LCKSLC4A4CD53RSAD2PSMB9IGLC1
Genes (15): CD2, CD53, CNR2, COL5A2, IFIT1, KRT14, LCK, LUZP4, NFIC, PLIN1, PSMB9, RSAD2, SLC4A4, TYROBP, ZFP36

Column: SupplementaryMaterial4.XLSX-Hoja1-LUMINAL_A
Caption: table containing the gene lists of COL5A2 communities can be found in Supplementary Material **4**  Click here for additional data file
Genes (55): AEBP1, ASPN, BGN, CDH11, COL1A1, COL1A2, COL3A1, COL5A1, COL5A2, COL5A3, COL6A1, COL6A2, COL6A3, COL8A2, CORIN, DACT1, DPYSL3, ECM2, EMILIN1, FAP, FBN1, FN1, FSTL1, GFPT2, HTRA1, LAMA4, LOX, LOXL1, LRRC15, LUM, MFAP2, MMP11, MMP14, MMP2, MRC2, MXRA5, MXRA8, NID1, NID2, NINJ2, OLFML2B, OMD, P3H1, PALLD, PCOLCE, POSTN, PXDN, SPARC, SPON1, THBS2, THY1, TMEM158, TNFAIP6, VCAN, ZFPM2

Column: SupplementaryMaterial4.XLSX-Hoja1-LUMINAL_B
Caption: table containing the gene lists of COL5A2 communities can be found in Supplementary Material **4**  Click here for additional data file
Genes (25): ASPN, CALD1, CDH11, COL10A1, COL11A1, COL3A1, COL5A2, DACT1, DKK3, DPYSL3, FBN1, FSTL1, HEPH, INHBA, ITGBL1, LOX, LRRC15, LUM, MXRA5, NOX4, OMD, PALLD, THBS2, VCAN, ZFPM2

Column: SupplementaryMaterial4.XLSX-Hoja1-HER2
Caption: table containing the gene lists of COL5A2 communities can be found in Supplementary Material **4**  Click here for additional data file
Genes (197): ACKR3, ACTA2, ACTB, ADAM12, ADCY7, ADGRA2, ADGRF5, ADGRL4, ADH1B, ADIPOQ, AEBP1, AGTR1, AKT3, ANGPTL2, AOC3, ARAP1, ASPN, AXL, BACH2, BGN, BICC1, BNC2, C1R, CALHM2, CAV1, CAVIN1, CCN2, CD248, CD34, CD93, CDH11, CDH5, CFH, CILP, CLEC11A, COL10A1, COL11A1, COL14A1, COL15A1, COL16A1, COL18A1, COL1A1, COL1A2, COL3A1, COL4A1, COL4A2, COL5A1, COL5A2, COL5A3, COL6A1, COL6A2, COL6A3, COL8A2, COLEC12, COPZ2, CORIN, COX7A1, CRISPLD2, CTSK, CXCL12, DACT1, DCHS1, DCN, DNM1, DPT, DPYD, DPYSL2, DPYSL3, DSE, ECM2, EDNRA, EFEMP2, EHBP1L1, EHD2, EMILIN1, EML3, ENG, EPB41L2, FABP4, FAP, FBLN1, FBLN2, FGFR1, FHL1, FHOD3, FKBP10, FN1, FSCN1, FSTL1, G0S2, GAS1, GFPT2, GJA1, GLT8D2, GNG11, GPX3, GSN, HEG1, HEPH, HSPG2, HTRA1, IGFBP4, INHBA, ITIH5, JAM3, JCAD, KANK2, KCND2, LAMA4, LAMB1, LAMC1, LDB2, LHFPL6, LOXL1, LRRC15, LRRC32, LSP1, LTBP3, LUM, MAP1A, MDFIC, MED13L, MFAP2, MFAP5, MMP2, MRC2, MSX1, MXRA5, MXRA7, MXRA8, MYL9, NBL1, NDN, NID1, NID2, NNMT, NREP, NUAK1, OLFML1, OLFML2B, OMD, PALLD, PAM, PCK1, PCOLCE, PDGFRA, PDGFRB, PDGFRL, PDLIM2, PDLIM7, PKD2, PLAT, PLIN1, PLSCR4, PLVAP, PLXNC1, PMP22, POSTN, PROS1, PRRX1, PRSS23, PTPRD, RARRES2, RNF144A, SERPINF1, SFXN3, SGCD, SMAD7, SNAI2, SORBS1, SPARC, SPOCK1, SPON1, SRPX, SRPX2, SYNDIG1, SYNPO, TAGLN, TCF4, TGFB1I1, TGFBR2, THBS2, THBS4, THY1, TIE1, TMEM47, TNFAIP6, TNS2, TPM2, TRPC1, VCAN, VIM, VWF, ZCCHC24, ZFHX4, ZFPM2, ZNF423

Column: SupplementaryMaterial4.XLSX-Hoja1-BASAL
Caption: table containing the gene lists of COL5A2 communities can be found in Supplementary Material **4**  Click here for additional data file
Genes (15): AEBP1, COL1A2, COL3A1, COL5A1, COL5A2, COL6A3, FAP, FN1, HTRA1, LUM, NID2, PCOLCE, POSTN, SPARC, THBS2
